Gene lists read by software from the paper's tables and supplementary files (Rummagene). Names were converted to human gene symbols, whatever the organism studied; row order is not kept.

Genes (19): MYC, PDK1, ALDOC, HK2, SLC1A5, PKM, PTPN11, HK1, CXCL14, VEGFA, EIF4EBP1, ALDOA, ENO1, HDAC4, PIK3CG, PCK2, BBC3, TPI1, SREBF1
Column: mmc1.pdf-9-Unnamed_0

Paper: PMC11471229
